Paper: PMC9271389
Gene lists read by software from the paper's tables and supplementary files (Rummagene). Names were converted to human gene symbols, whatever the organism studied; row order is not kept.

Column: ab-21-0340.nxml--Items
Caption: higher than those of the RS. The in situ degradability parameters are listed in **Table 3**  In situ degradation parameters of nutrient components of PG, FRS, and RS in Holstein dry cowsPGDMBkdED5CPB#NDFED2ADF
Genes (6): CP, EDAR, NRG1, DMPK, GJB6, JUP
